Paper: PMC5400066
Gene lists read by software from the paper's tables and supplementary files (Rummagene). Names were converted to human gene symbols, whatever the organism studied; row order is not kept.

Column: dew359.nxml--Target_gene
Caption: by standard methods. For immunohistochemistry 5 μm sections were subjected to antigen retrieval (Table **III**)  Antibodies for immunohistochemistryPRPRBARERαFOXO1PTENHAND2HOXA10Ki67
Genes (9): AR BMP2 ESR1 FOXM1 FOXO1 HAND2 HOXA10 IGFBP1 IL15

Column: dew359.nxml--Protein
Caption: by standard methods. For immunohistochemistry 5 μm sections were subjected to antigen retrieval (Table **III**)  Antibodies for immunohistochemistryPRPRBARERαFOXO1PTENHAND2HOXA10Ki67
Genes (5): AR FOXO1 HAND2 HOXA10 PTEN
